Source: Rummagene, which extracts columns of genes from supplementary tables. Genes are given as human symbols even where the study used another organism, and not in the table's order.

Genes (33): BDP1 CDH23 COL11A1 COL11A2 DMXL2 EYA1 GJB2 GJB3 LHFPL5 LOXHD1 MCM2 MITF MYH9 MYO15A MYO1A MYO7A OTOF OTOG PCDH15 PTPN11 PTPRQ SLC17A8 SLC26A4 SOX10 TBC1D24 TECTA TMC1 TNC TRIOBP USH1C USH2A WFS1 WHRN
Column: 40246_2022_Article_449.nxml--Gene
Caption: pedigree analysis and NGS results, we observed autosomal dominant inheritance for 160 of the 4**2**  The deafness gene detected in this cohortGAB1CREBBPFOXC1CLDN14COL1A1COL9A1TRPV4FLNBCOL2A1HOMER2LARS2DSPPCLRN1SH3TC2MARVELD2P2RX2SIX5CEACAM16TBL1YYAP1CABP2CD164GSDMEMYH14TCOF1POLGNLRP3RESTPAX3KCNQ4COL4A5CCDC50

Genes (32): ACTB ACTG1 ADGRV1 AIFM1 ANKRD11 BCOR CHD7 COL4A6 DIAPH1 DIAPH3 EDNRB ERCC6 ESRRB EYA4 FGFR3 FLNA GATA3 GRXCR1 LRP2 MYO6 PDE1C PDZD7 POU3F4 PRPS1 SALL4 TMIE TNFRSF11A TPRN TRRAP TSHZ1 TWIST1 USH1G
Column: 40246_2022_Article_449.nxml--Gene_1

Genes (32): CABP2 CCDC50 CD164 CEACAM16 CLDN14 CLRN1 COL1A1 COL2A1 COL4A5 COL9A1 CREBBP DSPP FLNB FOXC1 GAB1 GSDME HOMER2 KCNQ4 LARS2 MARVELD2 MYH14 NLRP3 P2RX2 PAX3 POLG REST SH3TC2 SIX5 TBL1Y TCOF1 TRPV4 YAP1
Column: 40246_2022_Article_449.nxml--Gene_2

Genes (98): ABCD1 ABHD12 ABHD5 ACO2 ACOX1 ACTB ACTG1 ACVR1 ACY1 ADK AIFM1 AK2 AKT1 ALG11 ALMS1 ALX3 AMER1 ANKH ANKRD11 ANTXR1 AP1S2 ARHGEF6 ARSB ARSL ASCL1 ASPA ASPM ASXL1 ATP1A3 ATP6V0A4 ATP6V1B1 ATRX B3GLCT BBS1 BCAP31 BCOR BCS1L BDNF BEAN1 BMP4 BRAF BSND BTD BTK CACNA1A CACNA1D CASK CCBE1 CCDC50 CD151 CDH23 CDK5RAP2 CEACAM16 CEP57 CHD7 CHRNG CHST14 CHST3 CHSY1 CIB2 CISD2 CLCN7 CLCNKA CLCNKB CLDN14 CLRN1 COCH COL10A1 COL11A1 COL11A2 COL1A1 COL1A2 COL2A1 COL4A3 COL4A4 COL4A5 COL4A6 COL7A1 COL9A1 COLEC11 COQ2 COQ6 COX10 COX14 COX15 COX6B1 CPLANE1 CREBBP CRYM CTSA DCAF17 DCDC2 DDX11 DHCR7 DHODH GSDME PJVK WHRN
Column: 40246_2022_449_MOESM1_ESM.xls-Sheet1-ABCA12
Caption: and Deaf-gene Panel probes were used for library capture. Samples were analyzed using a 5**1**  Additional file 1: Table S1. The panel containing 518 genes associated with deafness

Genes (99): ADGRV1 DIAPH1 DIAPH3 DLX5 DMP1 DNAAF3 DNAI1 DNMT1 DSPP EBP EDN1 EDN3 EDNRA EDNRB EFNB1 EFTUD2 EHMT1 ELAC2 ERCC2 ERCC3 ERCC4 ERCC6 ERCC8 ESPN ESRRB EYA1 EYA4 FAM20C FANCA FANCC FANCD2 FANCE FARS2 FASTKD2 FGF10 FGF3 FGFR1 FGFR2 FGFR3 FIG4 FKBP14 FLNA FLNB FMR1 FOXC1 FOXI1 FOXRED1 FRAS1 FREM2 FTO FUCA1 G6PC3 GAA GALC GALE GALNS GATA1 GATA2 GATA3 GBA1 GDF6 GDNF GFER GIPC3 GJA1 GJB1 GJB2 GJB3 GJB4 GJB6 GJC2 GLA GLB1 GLYCTK GNAQ GNAS GNS GPC3 GPSM2 GRHL2 GRIP1 GRXCR1 GSC GUCY2D GUSB HARS1 HARS2 HBB HCCS HDAC4 HDAC8 HESX1 HEXA HEXB HGD HGF HGSNAT HOXA1 HOXA11
Column: 40246_2022_449_MOESM1_ESM.xls-Sheet1-DIABLO
Caption: and Deaf-gene Panel probes were used for library capture. Samples were analyzed using a 5**1**  Additional file 1: Table S1. The panel containing 518 genes associated with deafness

Genes (99): BPNT2 HSD17B10 HSD17B4 IDS IDUA IGBP1 IGF1 IKBKG ILDR1 INSR IRX5 ITM2B JAK2 KARS1 KAT6B KCNE1 KCNJ10 KCNQ1 KCNQ4 KIF7 KIT KMT2D KYNU L2HGDH LARS2 LEMD3 LHFPL5 LHX3 LMNA LMNB1 LMX1B LOXHD1 LRP2 LRP4 LRP5 LRTOMT MAF MAN2B1 MANBA MARS2 MARVELD2 MASP1 MBTPS2 MED12 MFN2 MGAT2 MGP MITF MOGS MPZ MSRB3 MYCN MYH14 MYH9 MYO15A MYO1A MYO3A MYO6 MYO7A NAA10 NAGA NAGLU NBN NDP NDRG1 NDUFA1 NDUFA10 NDUFA11 NDUFA12 NDUFA2 NDUFA9 NDUFAF1 NDUFAF2 NDUFAF3 NDUFAF4 NDUFAF5 NDUFAF6 NDUFB3 NDUFB9 NDUFS1 NDUFS2 NDUFS3 NDUFS4 NDUFS6 NDUFS7 NDUFS8 NDUFV1 NDUFV2 NEU1 NF2 NFIX NIPBL NLRP12 NLRP3 NOG NOTCH2 NOTCH3 NSD1 NSDHL
Column: 40246_2022_449_MOESM1_ESM.xls-Sheet1-HOXA2
Caption: and Deaf-gene Panel probes were used for library capture. Samples were analyzed using a 5**1**  Additional file 1: Table S1. The panel containing 518 genes associated with deafness

Genes (99): OFD1 OPA1 ORC1 OTOA OTOF PAX1 PAX2 PAX3 PAX6 PCDH15 PCNT PDZD7 PEPD PEX1 PEX10 PEX11B PEX12 PEX13 PEX16 PEX2 PEX26 PEX6 PEX7 PHEX PHF6 PHOX2B PHYH PIEZO2 PIGA PIGL PIGV PIK3CA PIK3R1 PLA2G6 PLOD3 PLP1 PMP22 PNPLA2 PNPLA6 POGZ POLD1 POLG POR PORCN POU3F4 POU4F3 PQBP1 PRDM5 PRKAR1A PRKDC PROKR2 PRPS1 PRRX1 PTCH1 PTCH2 PTEN PTH1R PTPN11 PTPRQ RAB23 RAI1 RBM8A RDX RECQL4 RET RFT1 RNASET2 ROBO3 ROR2 RPGR RPS26 RPS6KA3 RRM2B RUNX2 SALL1 SALL4 SBF2 SCO1 SDHA SDHAF2 SDHB SDHC SDHD SEMA3E SERPINB6 SETBP1 SF3B4 SGSH SH3TC2 SHANK3 SHOC2 SIX1 SIX5 SKI SLC17A8 SLC19A2 SLC25A4 SLC26A2 SLC26A4
Column: 40246_2022_449_MOESM1_ESM.xls-Sheet1-NUBPL
Caption: and Deaf-gene Panel probes were used for library capture. Samples were analyzed using a 5**1**  Additional file 1: Table S1. The panel containing 518 genes associated with deafness

Genes (99): ALX1 ALX4 APOD ATP2B2 CACNA1F CEMIP CLU CNGA1 COL9A2 COL9A3 EYS FGF8 FREM1 GNRHR HMX1 HOMER2 IL13 KIF5A KRT17 LAMA3 LRAT NARS2 PABPN1 PCARE PDSS1 POLR1C POLR1D PROK2 SEC23A SLC29A3 SLC33A1 SLC4A11 SLC52A3 SLX4 SMAD4 SMPX SNAI2 SNAP29 SOST SOX10 SOX2 SOX9 SPECC1L SPTLC1 SQSTM1 SRCAP ST3GAL5 STRC SUCLA2 SUCLG1 SUFU SUMF1 SURF1 SYT2 TACO1 TBC1D24 TBX22 TCIRG1 TCOF1 TECTA TFAP2A TFAP2B TGFB1 THRB TIMM8A TINF2 TJP2 TK2 TMC1 TMIE TMPRSS3 TNC TNFRSF11A TNFRSF11B TP63 TPRN TRIOBP TRMU TRPV4 TSHZ1 TTC19 TTR TWIST1 TWIST2 TYMP TYR UBR1 UGT1A1 USH1C USH1G USH2A VHL VPS13B WFS1 XPA XPNPEP3 XYLT2 YAP1 ZNF469
Column: 40246_2022_449_MOESM1_ESM.xls-Sheet1-SLC26A5
Caption: and Deaf-gene Panel probes were used for library capture. Samples were analyzed using a 5**1**  Additional file 1: Table S1. The panel containing 518 genes associated with deafness

Genes (17): KITLG MET NSMF OSBPL2 OTOG OTOGL OTOR P2RX2 PNPT1 SEMA3A SLC22A4 SMOC1 SYNE4 TMEM132E TMPRSS5 TRIM32 TSPEAR
Column: 40246_2022_449_MOESM1_ESM.xls-Sheet1-LRP1
Caption: and Deaf-gene Panel probes were used for library capture. Samples were analyzed using a 5**1**  Additional file 1: Table S1. The panel containing 518 genes associated with deafness

Genes (96): ACTB ACTG1 ADGRV1 AIFM1 ANKRD11 BCOR BDP1 CABP2 CCDC50 CD164 CDH23 CEACAM16 CHD7 CLDN14 CLRN1 COL11A1 COL11A2 COL1A1 COL2A1 COL4A5 COL4A6 COL9A1 DIAPH1 DIAPH3 DMXL2 DSPP EDNRB ERCC6 ESRRB EYA1 EYA4 FGFR3 FLNA FLNB FOXC1 GAB1 GATA3 GJB2 GJB3 GRXCR1 GSDME HOMER2 KCNQ4 LARS2 LHFPL5 LOXHD1 LRP2 MARVELD2 MCM2 MITF MYH14 MYH9 MYO15A MYO1A MYO6 MYO7A NLRP3 OTOF OTOG P2RX2 PAX3 PCDH15 PDE1C PDZD7 POLG POU3F4 PRPS1 PTPN11 PTPRQ REST SALL4 SH3TC2 SIX5 SLC17A8 SLC26A4 SOX10 TBC1D24 TBL1Y TCOF1 TECTA TMC1 TMIE TNC TNFRSF11A TPRN TRIOBP TRPV4 TRRAP TSHZ1 TWIST1 USH1C USH1G USH2A WFS1 WHRN YAP1
Column: 40246_2022_449_MOESM2_ESM.docx-0-Gene
Caption: As shown in Fig. 1, 4**2**  Additional file 2: Table S2. Mutations identified in known hearing loss genes

Genes (94): ACTB ACTG1 ADGRV1 AIFM1 ANKRD11 BCOR BDP1 CABP2 CCDC50 CD164 CDH23 CEACAM16 CHD7 CLDN14 CLRN1 COL11A1 COL11A2 COL1A1 COL2A1 COL4A5 COL4A6 COL9A1 DIAPH1 DIAPH3 DMXL2 DSPP EDNRB ERCC6 ESRRB EYA1 EYA4 FGFR3 FLNA FLNB FOXC1 GAB1 GATA3 GJB3 GRXCR1 GSDME HOMER2 KCNQ4 LARS2 LHFPL5 LOXHD1 LRP2 MARVELD2 MCM2 MITF MYH14 MYH9 MYO15A MYO1A MYO6 MYO7A NLRP3 OTOF OTOG P2RX2 PAX3 PCDH15 PDE1C PDZD7 POLG POU3F4 PRPS1 PTPN11 PTPRQ REST SALL4 SH3TC2 SIX5 SLC17A8 SOX10 TBC1D24 TBL1Y TCOF1 TECTA TMC1 TMIE TNC TNFRSF11A TPRN TRIOBP TRPV4 TRRAP TSHZ1 TWIST1 USH1C USH1G USH2A WFS1 WHRN YAP1
Column: 40246_2022_449_MOESM3_ESM.xlsx-Sheet1-Gene
Caption: relatively low carry rates in the normal population (except GJB2 and SLC26A4, Additional file **3**)  Additional file 3: Table S3. The frequency of mutation site in 5000 normal population

Paper: PMC9811745
